Paper: PMC5339666
Source: Rummagene, which extracts columns of genes from supplementary tables. Genes are given as human symbols even where the study used another organism, and not in the table's order.

Column: JEM_20160048.nxml--Gene
Caption: Consistent with previous studies (van der Veer et al., **2**)  EFS association with conserved IKAROS-repressed and IKAROS-activated gene expression in patient cohorts separated by IKZF1 deletion/mutation statusIkaros-activatedCTNND1EMP1FXYD6IFITM3CTNNBIP1S100A16ROBO4AGAP3ITPRIPL2Ikaros-repressedCSF2RBC1GALT1ASLORAI2
Genes (13): AGAP3 ASL C1GALT1 CSF2RB CTNNBIP1 CTNND1 EMP1 FXYD6 IFITM3 ITPRIPL2 ORAI2 ROBO4 S100A16
